Paper: PMC2913950
Source: Rummagene, which extracts columns of genes from supplementary tables. Genes are given as human symbols even where the study used another organism, and not in the table's order.

Column: 1756-9966-29-92.nxml--Genes
Caption: myeloblastosis virus (MLV) reverse transcriptase (Promega, WI, USA). The PCR primers for TLRs (from TLR**1**)  PCR primers of human TLRsTLR1TLR2TLR3TLR4TLR5TLR6TLR7TLR8TLR9TLR10GAPDH
Genes (11): TLR8 TLR7 TLR10 TLR4 TLR9 GAPDH TLR6 TLR2 TLR1 TLR3 TLR5
